Paper: PMC8495167
Source: Rummagene, which extracts columns of genes from supplementary tables. Genes are given as human symbols even where the study used another organism, and not in the table's order.

Column: fonc-11-632571.nxml--Gene; fonc-11-632571.nxml--Symbol
Caption: be significantly relevant to BCR-free survival using the threshold of p < 0.05 ( **Table 2**)  Univariate Cox regression analysis of DEGsFOXN1LRRC75ARNF39S1PR5S100A2DOK6CSTAEDN2UPK3AKRT13HOXC6CTSVGDF11DUOX2BCL11AEBF2GPER1FAM46ASLC2A6SCGB1D2JADE1RAPGEFL1BARX2ATP6V1B1ANGPT2
Genes (25): GDF11, CSTA, LRRC75A, CTSV, EDN2, BARX2, SLC2A6, S100A2, UPK3A, RNF39, HOXC6, TENT5A, DOK6, FOXN1, KRT13, BCL11A, RAPGEFL1, S1PR5, JADE1, EBF2, ANGPT2, ATP6V1B1, GPER1, SCGB1D2, DUOX2
